Source: Rummagene, which extracts columns of genes from supplementary tables. Genes are given as human symbols even where the study used another organism, and not in the table's order.

Genes (14): AKAP9 HMOX1 BRD4 SIRT5 BRD2 HDAC2 VEGFA NUP214 LARP1 ROS1 DDX10 IL6 NSD2 SOAT1
Column: main.pdf-1-MAS1R

Paper: PMC10202899
